Paper: PMC6416830
Gene lists read by software from the paper's tables and supplementary files (Rummagene). Names were converted to human gene symbols, whatever the organism studied; row order is not kept.

Column: 12920_2019_481_MOESM1_ESM.xlsx-Лист1-Gene
Caption: to the reaction mixture (25 μl) containing 300 nM primers, 200 μM deoxynucleotide triphosphate, **1**  Table S1. List of primers. (XLSX 10 kb)
Genes (5): ACTB, ATG7, DAZAP2, PRR13, UBA52
